Source: Rummagene, which extracts columns of genes from supplementary tables. Genes are given as human symbols even where the study used another organism, and not in the table's order.

Genes (35): ABCB1, ACHE, ADRB1, AKT1, ALDH2, ALOX5, APP, BACE1, BCHE, CARTPT, CBS, CHEK2, CYP19A1, ESR1, F2, HSP90AA1, HSPA5, IGF1, IL1B, IL6, MAPK1, MAPK3, MTOR, NOS1, NOS2, NOS3, PLG, PTGS2, SIGMAR1, SOD2, TGFB1, TIMP1, TNF, TP53, VCP
Column: Table4.XLSX-Sheet1-Name_of_protein
Caption: Click here for additional data file

Genes (33): ABCB1, ACHE, ADRB1, AKT1, ALDH2, ALOX5, APP, BACE1, BCHE, CHEK2, CYP19A1, ESR1, F2, HSP90AA1, HSPA5, IGF1, IL1B, IL6, MAPK1, MAPK3, MTOR, NOS1, NOS2, NOS3, PLG, PTGS2, SIGMAR1, SOD2, TGFB1, TIMP1, TNF, TP53, VCP
Column: Table3.XLSX-Sheet1-Targets
Caption: Click here for additional data file

Paper: PMC9751333
